Gene lists read by software from the paper's tables and supplementary files (Rummagene). Names were converted to human gene symbols, whatever the organism studied; row order is not kept.

Genes (6): BTK, CD4, CD40, GAPDH, IL6, ITK
Column: fendo-15-1420024.nxml-Table_2-Gene_name

Paper: PMC11392736
